Paper: PMC13811353
Source: Rummagene, which extracts columns of genes from supplementary tables. Genes are given as human symbols even where the study used another organism, and not in the table's order.

Column: mmc8.xlsx-I_NULISA_TOFA_16wk-Target; mmc8.xlsx-J_NULISA_T21_vs_D21-Target; mmc8.xlsx-K_NULISA_T21_vs_TOFA_16wk-Target
Genes (116): HTT, FABP3, CALB2, CCL11, REST, CCL2, NEFH, S100B, HBA1, KDR, CCL13, SFRP1, ACHE, PDGFRB, CHIT1, PDLIM5, YWHAG, TAFA5, MSLN, IL17A, CCL17, SNAP25, CHI3L1, IL7, GOT1, IL9, GDF15, NGF, MDH1, IL15, CRH, ARSA, GFAP, CCL22, IL10, CCL4, VSNL1, GDI1, VEGFD, IL2, CCL26, YWHAZ, NPTX1, FGF2, CXCL10, VGF, TREM2, APOE, CSF2, FCN2, PGK1, PSEN1, CCL3, TIMP3, IL13, SMOC1, CD40LG, BASP1, PARK7, MME, ENO2, CD63, MAPT, TARDBP, NPTXR, SNCB, RUVBL2, IL5, PTN, NPY, CXCL1, IFNG, SLIT2, FOLR1, NEFL, IGFBP7, DDC, S100A12, AGRN, IGF1R, IL4, IL6, IL18, PGF, PRDX6, NPTX2, POSTN, VCAM1, SQSTM1, VEGFA, ANXA5, ICAM1, BDNF, CX3CL1, TNF, CST3, KLK6, CXCL8, FLT1, SOD1, IL6R, IL1B, CNTN2, GDNF, SNCA, TREM1, TEK, NRGN, SFTPD, SAA1, IL16, IL33, CRP, BACE1, UBB, UCHL1
